Paper: PMC6693522
Source: Rummagene, which extracts columns of genes from supplementary tables. Genes are given as human symbols even where the study used another organism, and not in the table's order.

Column: fpls-10-00977.nxml--Trait
Caption: on QTLs that were detected steadily, meaning QTLs mapped in more than 2 years. **Table 6**  Stable QTLsFWFLFDFILWLLLI
Genes (5): CFI ELP1 FLT3LG ICAM4 TGM1
